Source: Rummagene, which extracts columns of genes from supplementary tables. Genes are given as human symbols even where the study used another organism, and not in the table's order.

Genes (41): BOC C1QTNF3 C1QTNF6 CCDC160 CD99 COL6A6 CPZ CRTAC1 DNM1 DOK6 EDIL3 EPHB3 FKBP7 FNDC1 FOS FOSB FZD2 GAL3ST4 GPX7 GULP1 HSPA6 IFI27L2 IGSF10 LGALS1 LIPG LOX LRP3 MXRA8 NEGR1 NR4A2 P4HA2 PDGFRL RCN3 RFTN2 RRAD SCG5 SERF1B SPARC SYT1 TMEM92 UBA1
Column: v1.xml-Table_1-Gene_symbol

Genes (12): ABCC4 APCS BCL11A CDHR5 INMT LDB3 MAT1A NID1 SLFN12 SNCA TM7SF2 TMED6
Column: v1.xml-Table_2-Gene_symbol

Paper: PMC13690487
